Paper: PMC12421256
Gene lists read by software from the paper's tables and supplementary files (Rummagene). Names were converted to human gene symbols, whatever the organism studied; row order is not kept.

Column: mgen-11-01487-s002.xlsx-Supplementary_Table_1-Unnamed_10
Genes (8): C12orf57 C2 C3 C4A C5 C6 C7 C9
